Source: Rummagene, which extracts columns of genes from supplementary tables. Genes are given as human symbols even where the study used another organism, and not in the table's order.

Genes (1429): ARHGAP17, TPT1, CNPY4, ZNF428, GNAT3, RAB1A, NUDT1, HSPA13, XRCC5, PGM3, RAB11A, BRD4, BRD3, TPM3, MYH9, SEC24A, RPS20, SLK, IMPDH1, RPA1, RPL15, EIF3E, LARP1, GARS1, RRBP1, WDR18, SPAG9, TAF15, PAIP1, RPS4X, FUBP3, REXO2, NEFM, MKRN2, RBMX, EIF1AX, KRT77, OPA1, NME1, PLAA, FNBP1, ELAVL1, CCT8, MAP2K1, DNM2, CAPNS1, DLG1, H2AC20, RPL6, GGA1, ACTL6A, NUMA1, EIF1, NUP37, CNBP, UBE2M, ARIH1, LMNB2, DHX30, OXSR1, XRCC1, SLC25A5, ERLIN2, EIF3A, FMR1, BLVRB, RNF114, ERP29, PEF1, QRICH1, DIABLO, TRIP11, HNRNPL, CD2AP, SNX3, PFN1, NCBP1, P4HA2, ANP32B, WBP2, WDR26, NUP88, SNRPD3, SRSF2, LRSAM1, KPNA1, ADH5, PPID, SQSTM1, FHL1, TMF1, COPE, UBA1, ERP44, PGAM1, PSMA5, KRT9, DCP1A, SDF2L1, GMPS, TMOD3, MCM4, RPS15, PSME3, YARS1, ARF3, CPSF6, SNRPC, ATP6V1F, KPNA6, YBX1, TMED10, KRT16, CA2, RTRAF, PSMD10, SNX1, TPR, P4HB, GOLGA3, SULT1A4, CHP1, PIN1, RPL28, LTA4H, SRRM2, KLC1, PYCR3, COX5B, UPF3B, RAE1, RAB7A, MCM7, PGM1, REPS1, RBM22, SNX2, NDRG3, SASS6, G3BP2, PAICS, CALR, AARS1, COPG1, BUB3, LMNA, SUGT1, MAT2A, CTBP2, PSMD1, CCDC6, TRA2B, SGTA, BICD2, SFPQ, KRT14, STK24, RPL34, PPA2, PURA, FNDC3A, ARHGDIA, VIM, LRPAP1, SHMT2, PPA1, DNAJC2, SF3B6, PML, RPS27A, NUCB2, AIMP1, H2BC18, CIAPIN1, RPL12, BAIAP2L1, GRN, SNRPB, ABCE1, RPL21, GATD1, RPS18, SNRPF, ANKFY1, APOE, RTF1, EEF1A2, ARFGAP3, DCTPP1, RCN2, CNPY3, CHERP, RPS7, PSMA6, RPL17, GOT1, QARS1, PAFAH1B1, MYL9, UQCRC2, MAP1A, TBCE, ANXA1, AIFM1, CKAP4, EIF6, VBP1, MMGT1, RPN1, PSMC5, CLINT1, EIF5A, CNOT12, GTF2A1, DCTN1, NSDHL, PLOD1, NPM1, MIA2, GANAB, OCIAD1, POGLUT3, ANXA2, EIF4E, RPS15A, FKBP10, RPS23, PSMB5, GLUL, HNRNPH3, GIPC1, NAA15, HSPA4L, BID, LSM14A, HYOU1, MIF, PCBP1, PNP, NID1, PLIN3, PFN2, TOR1AIP1, ZC3H11A, SRP68, SEH1L, ENO1, CRTAP, ATIC, CKS2, ATL2, TUBB2A, HSPA9, VPS4A, BRD8, FKBP8, RPL5, SPART, PGRMC1, USO1, KHDRBS1, CAMK1, PRKRA, PGP, PC, SMARCE1, PSMD14, RPL8, RPS17, IKBKG, SET, GNB2, SUCLG1, VARS1, TOMM34, AFDN, EZR, KRT10, SEC24C, PSMD2, ERO1A, UGGT1, PGK1, PPP2R1A, PHACTR4, MLEC, SRP72, FARSB, EIF4ENIF1, ERC1, UBE2L3, ESD, IGF2BP1, RPE, NASP, FXR1, ZC3HAV1, NME2, NOSIP, TTC17, RPS14, DEK, SNRPD2, EIF4H, CCDC85C, PSMC2, RHOA, CALD1, BSDC1, NRAS, HM13, RTN4, TARBP2, FKBP9, EFTUD2, DSP, PACSIN3, RBM4, TALDO1, ZYX, VAT1, PPP3CB, FSCN1, ANXA6, SCRN1, RUVBL1, MYL6, GPI, KRT18, TSC22D2, SNRNP200, CBX3, KIF2C, RPS2, IFT74, NUCLEOLIN, CPNE3, TXLNG, EMD, PACSIN2, PRRC2B, PTPN1, FKBP2, MANF, EDC3, UBQLN4, PSMD11, OSTC, KATNAL2, MPST, ALYREF, FKBP1A, OAT, MATR3, IDE, PRRC2A, BUB1, XIAP, COPA, CRTC2, RPL26, YWHAE, HTATSF1, KHSRP, P3H1, FH, HNRNPU, VTA1, HHLA1, DYNC1LI2, NUP210, H2AZ2, ATP5F1B, ATP6AP2, HCFC1, SLC25A6, PEBP1, ETF1, ABCF1, NPM3, HSPBP1, DLD, NDUFA8, MEX3D, ACAT2, HMGB3, SRSF5, ALG2, PCCA, RUVBL2, HNRNPM, SRRM1, PDAP1, GPHN, TCOF1, IMPDH2, SCFD1, GEMIN6, AK6, NUP98, TLE3, IGF2BP2, WIPF2, TUBAL3, TRAP1, EIF4B, CDK4, CDK5RAP3, GDI2, RPL36A, RBM27, ALDH9A1, HSPA14, RCN1, ARFIP2, MCCC1, ARFGAP2, PUF60, EXOSC7, KLC2, G3BP1, BPNT1, FKBP3, PSMA4, TBCB, ACTN4, AIP, ANXA7, ACTA1, C1QBP, PPP1R8, BZW1, LAMB2, NAP1L1, LSM12, SEPTIN2, HMGB1, SNX6, UFL1, PRDX3, RBM3, UBE2T, SEC23B, RPL18, PDLIM1, RBM8A, GMNN, SRPK1, GOT2, HOOK1, RPL13A, TOMM70, RPL7, CAPZB, RPL24, SPATS2, ATP2A2, PAFAH1B2, MTHFD1, HSPA4, FTH1, TCP1, BAG6, EPS15L1, U2AF2, UBA6, EIF2S1, ARFIP1, CRYZ, PGRMC2, NUDC, EIF3L, UBAP1, PRDX2, RPS5, RPL4, PABPC4, FLOT1, P4HA1, STRN4, TMED5, PSMC3, DDT, TAGLN2, MTHFD2, HDGF, SMC1A, CSK, HNRNPC, ACOT7, NPEPPS, CHCHD6, NTPCR, EEA1, AHSG, TMED9, NAPA, NSF, RPS26, PSMA1, CUL4B, RNF214, CACYBP, SEPTIN8, CLPB, LTV1, HNRNPAB, RBM17, RPS8, SNRPG, UBE2D3, UBQLN1, NUP58, GLOD4, RIPK1, RAI14, GRPEL1, PAFAH1B3, YWHAQ, EIF5, CAND1, TXNDC17, SEC22B, ABHD14B, SEC61B, XPO1, SNAP29, VDAC1, RPL22L1, RAD23A, AHNAK, H1-10, DYNC1LI1, AKAP12, AHCYL1, WARS1, RCC1, VCP, KTN1, TXLNA, HSPA5, RPL10A, TUBA1C, SAE1, SSR1, MDH2, APOL2, GIGYF2, GSTK1, MYDGF, CRLF3, FAF1, ALDH18A1, EWSR1, JPT2, LIMA1, SSR3, OTUD6B, NAA50, FLNC, SEC31A, DHFR, HSD17B4, DHX9, MTA2, STIP1, RPL30, GMPPA, NRBP1, RAB2A, MAT2B, ATXN2L, CCDC47, GOLGA2, CEP43, DNTTIP2, RAP1GDS1, USP19, OSBPL9, PPP2CB, HSPH1, RPS24, PCBP2, RBBP9, PDCL, PSMD13, DBNL, TAB1, HSP90B1, COPS4, NCAPH, RAB21, CSNK2A1, TERF2IP, TMX1, EXOSC9, CBR1, URI1, MYCBP, CSTF2T, DFFA, TRIP10, COPZ1, APEH, MCM3, ADSL, PPP1CC, ADPGK, FKBP14, KPNA2, SERBP1, MTHFD1L, TSNAX, GAPDH, DARS1, HMOX2, ACIN1, PLS3, CSTB, SUCLA2, TMED7, ARF5, RAN, PCMT1, COPB1, SF1, HMGCS1, IRS4, TPX2, OLA1, AMOT, HK2, TXN, PPP2R2A, TLN1, POFUT1, DDX17, CORO1C, VAPB, PARK7, RBM10, ALDOC, YTHDF1, DNAJC3, ST13, NUP50, TES, PALM2AKAP2, KRT2, YWHAZ, APBB1, TACC3, DDX39B, NONO, HPRT1, TWF1, ZRANB2, RPS3, IARS1, CTH, HSPA8, RAB10, PRPF19, HDLBP, U2AF1, CSDE1, NIT1, HMMR, UBE2C, BCAT1, SYAP1, SRPRB, HBS1L, UQCRC1, PSMD9, NUP54, COMT, SDHA, DNAJB1, ALDOA, IDI1, RTF2, GOSR2, DPYSL5, TMEM33, PPIL1, RTCB, PPIE, TRIP6, CTTN, TMPO, RANBP2, GSTP1, NPLOC4, MKI67, EIF3G, KIF5B, LARS1, KIF2A, MAP4, HNRNPK, SLC3A2, KARS1, COX4I1, SRSF7, SDHB, RANGAP1, PSMA8, PDIA6, ECI2, XRCC6, TPM4, VPS28, EXOSC1, SMC4, MCM6, UBE2J1, THOC3, GOLGB1, HSPB1, EEF1A1, HSPA1B, EDC4, VAPA, MAP2K2, RBM14, G6PD, NAA10, SLMAP, COX8A, PRDX1, PELP1, AMPD2, RPL19, UBAP2, ILF3, CDR2, BCCIP, PDIA4, SH3GLB2, EIF3M, MRTFB, PDXP, CD99, CKB, EIF3B, MARCKS, FEN1, SH3GL1, RPL18A, FASN, ATXN10, SUMF2, PJA2, LAMC1, ACLY, CAT, CTPS1, NUCB1, PCNA, IPO7, ARF4, FABP5, PBDC1, PSMB7, CC2D1A, WDR77, EEF1D, CPOX, PGLS, PSMB6, CBFB, RPS13, EPB41L2, HNRNPDL, UBE2O, STUB1, CSTF2, GABARAPL2, ADI1, TNIK, SMAD4, TACO1, CCT2, EIF4A1, IRF2BP2, PPIC, IDH3A, MSN, SNAP23, MAPK1, CAP1, FOXC1, TKT, RILPL1, RPS16, SRA1, PHF5A, CHORDC1, VDAC2, ASNS, EIF4G1, ADD1, EIF3CL, ABCF2, VPS35, STAM, DDX21, ESYT1, CCT6A, LBR, PTGES3, SLC16A1, PPM1A, DDX3X, GSTO1, PSMB2, TXNDC12, GRIPAP1, GOLGA4, GTF2I, PTCD3, CPNE1, DDX19A, UBE2N, SACM1L, PHF6, ANP32A, TTC4, MRI1, RAC3, AP1B1, PSMD4, API5, EIF2S3, DNAJA2, SRM, SDF4, FAM50A, PAK2, APPL1, IPO4, ARIH2, HNRNPR, ATP6V1H, TARS1, SAFB2, ANXA5, AK2, ANKLE2, RPLP1, SEC23IP, CCT3, DDRGK1, RANBP1, NUP93, ANKHD1, STK26, MTAP, GALK1, ZWINT, RPL27A, BABAM1, DNAJC8, TOLLIP, TP53, EEF1G, STRIP2, PALLD, AIMP2, LDHB, CCDC50, RBFOX3, ECHS1, RPA2, RACK1, CAPZA1, PPM1B, ALDH1B1, CRKL, RPLP0, MPI, PIP4K2C, NUTF2, IRGQ, SRI, PPP1R12A, LANCL1, ATP6V1A, SCYL1, GLO1, RAVER1, CENPF, ACTN1, UQCRH, HNRNPF, ADRM1, WNK1, PRPS1, TUBB, P3H4, USP9X, UBE2D1, UCHL1, SEPTIN7, PSMC1, LRRFIP1, DYNLL1, THRAP3, TTC1, BCLAF1, CS, RNH1, TUBB6, BCAP31, RARS1, CTBP1, TUFM, AKR1B1, TBR1, CLTA, SNX27, GET3, TNRC6B, S100A11, RPL29, DDX5, ACTR3, PPP1R7, OS9, PHB1, PAM16, PPIA, PDXDC1, HNRNPD, NENF, SEC61A1, NCK1, GRHPR, AHCY, ACBD3, NUP107, BAG2, PPP6R1, IMMT, PPP3R1, FAM114A2, DDB1, PDLIM5, DDI2, HNRNPH1, CCT5, RPL10, TFCP2, RPL39, UIMC1, TFG, ZNF703, ATP6V1G1, IK, PRRC2C, DPP3, KRT6A, PSMC4, HNRNPA1, BRD2, SUMO1, LMNB1, CRTC1, NOMO2, DSTN, SAFB, PPP1R9B, PRDX4, HGS, RPA3, PLOD2, BSG, ACADSB, EPB41L3, POMK, RNPEP, TRIM33, SCRIB, DNAJC7, DVL2, TCERG1, IDH1, SFXN1, PPM1G, CREB1, LRRC59, SSU72, UNC45A, MCM2, AAGAB, TNPO1, APEX1, HNRNPA2B1, VASP, HADH, SHTN1, SNW1, PSMB1, APP, POR, HNRNPA3, BAG5, AGFG1, TOM1, YLPM1, RPN2, RPL31, TJP1, CSE1L, RPL11, LSM14B, UCK2, SNRNP70, CSRP2, DNAH9, TXNDC5, SERPINH1, CCDC124, MAPRE1, GSPT1, CELF1, CHCHD3, PRPF40A, TNIP1, SCO2, GFPT1, DUT, CDC5L, HINT1, CANX, LACTB2, CREG1, PA2G4, SF3B1, MAD1L1, PSMA3, MRTFA, COX5A, RPL23A, LARP4, SF3A1, SRSF9, PDHB, DYNC1H1, PITPNB, HACD3, ZNF503, ALDH1A2, DLAT, PSIP1, ENAH, RPS25, SEC24B, RCC2, EDF1, RPS3A, NHLRC2, DYNC1I2, RPS12, PTPN11, RANBP9, STRN3, TECR, PHPT1, CEP135, YTHDF3, RPS11, CAD, NDRG1, RAP1B, HSP90AB1, FNBP1L, SARNP, RPL35, XPNPEP1, KPNA4, SF3B2, LMAN1, RPS9, APMAP, ARL3, CDC37, DAZAP1, TWF2, EIF3I, TACC1, RPL14, ANKRD17, ATP1A1, RCHY1, HNRNPA0, SLC25A3, PPP1R2B, DNAJC10, CAPRIN1, GLRX3, CNN2, DPYSL2, ACO2, VCL, GNPNAT1, LRATD2, UBAC1, ACP1, GART, B3GLCT, IPO5, RPS29, CARHSP1, SLC16A11, LRPPRC, GCC2, LPP, MAZ, LIMD1, PDCD5, SRSF3, FOXK1, GATAD2B, VPS4B, ILF2, NUP153, PYCR1, PSMF1, WASF1, EXOSC8, IKBIP, KLC4, PFKM, ARFGAP1, YWHAG, VDAC3, RTN3, RBBP7, TPD52L2, SKP1, STRAP, MAP7D3, HSP90AA1, FUS, CHCHD2, PHAX, UPF1, TCEA1, HMOX1, CYB5B, NUSAP1, THOP1, CYB5A, SETD7, CEP170, CHMP4B, AHSA1, BAG3, RPS10, JAGN1, DNAJB2, HSPD1, NSFL1C, CPSF7, COA7, IST1, TUBA1B, PRMT1, SNX5, TTLL12, WDR1, TPI1, GOLIM4, ZC3H14, GLG1, STAM2, LIN7C, RPL13, PSMA2, UGDH, SEC16A, KPNA3, LARP4B, CIAO2B, RBM26, SPTAN1, CPVL, PDCD6IP, DDX46, TIA1, YWHAB, UFC1, RAB9A, RIF1, CEP85, DTYMK, NUFIP2, SUPT5H, ARMC6, WASL, NUP214, UBAP2L, LAMTOR3, PIH1D1, TIAL1, LASP1, PARP1, SUPT16H, SUMO4, PRKCSH, ELOB, PSAT1, MARS1, TRMT112, TAB2, COPS6, SEC24D, PUM1, PPP5C, AK4, RRS1, SYNE2, NUP43, RANBP3, HMGB2, PBK, ACTB, EMC8, ATXN2, FLNA, KRT1, TARDBP, KPNB1, LDHA, SEC23A, UBQLN2, ZPR1, REEP5, CLTC, PDHA1, MTPN, UBA3, EMC2, SPTBN1, RPL36, STMN1, PCBP3, EEF1E1, BLMH, PPIB, PYGL, FLNB, PGAM5, RDX, SMARCC1, COPS2, SBDS, ZFR, LUC7L2, FKBP7, MSI2, NDC80, DCTN2, GINS4, FUBP1, LOC102724023, RPS27L, PFDN5, EIF4A3, PTBP1, OTUB1, TRIM28, EIF3H, VPS25, MIA3, HOOK3, PPP1CA, ENY2, UBXN1, TIMM44, MINPP1, RPL22, UBE2Z, LAMTOR1, GRB2, SND1, VMA22, ATP5F1A, SAR1B, ADSS2, CCDC9, RBM39, SRSF6, TUBB4B, RRM1, PSMD8, RPL7A, PHGDH, UCHL5, NAP1L4, AAAS, RBX1, SSB, SF3B4, ETFA, EIF2S2, H2BC21, FKBP4, HEXIM1, LUC7L3, RPL23, RPL37A, SEC13, RAD23B, TRAFD1, CCT7, GRWD1, POLR1C, ACAT1, RPS6, SNRPA, PPAT, GRSF1, EPB41, RIOK1, PPIF, CALU, SEPTIN9, DDX1, COPB2, SPC24, GOPC, PABPC1, SDE2, SRRT, ARCN1, YBX3, SF3A2, DPM3, WDR44, KRT5, DBN1, HNRNPH2, RPL3, CTNND1, PRKDC, CNN3, SIL1, SSRP1, SF3A3, AP2B1, STIM1, NUP62, PMPCB, NUP35, TIMCC, FIP1L1, CYCS, EEF2, CHD4, HDGFL2, MYH10, CRK, PCBD1, MCM5, EPRS1, PELO, PEAK1, PDIA3, TOMM40, GAPVD1, CLIC4, RBBP4, PKM, AKR7A2, YTHDF2, SNU13, PRDX5, CDK1, PPT1, SEC62, KIF11, CASC3, HSPA2, PRC1, ADPRS, PEPD, ATG3, RPL32, SEPTIN11, LUC7L, MAP1S, RBM12, RPS19, CFL1, ZNF326, ALB, PRPS2, TOR1AIP2, UAP1, PFAS, ABI1, CEP55, ALDH2, PDIA5, GORASP2, CNPY2, DNAJA1, NUDT5, SSR4, RPSA, SF3B3, CCT4, HK1, HSD17B12, CLIC1, SRP54, CKAP2, SYNCRIP, PRKAR2A, TXNL1, RHOG, COLGALT1, GCLM, CDKN2A, RPAP3, ZNF207
Column: 41467_2022_32689_MOESM5_ESM.xlsx-ER-T_Gene_Symbol
Caption: label-free quantification was employed to quantify the identified proteomes in each organelle (Supplementary Data **2**)  Supplementary Data 2

Genes (1790): RBM22, ZFR, PAPSS2, ZRANB2, CFAP210, GART, HDLBP, ZC3H8, AKR1A1, RPS23, HMGN2, PPIL1, SMARCC2, AS3MT, MCM4, TIPRL, BLMH, PELO, RPL37A, PCMT1, CBX8, USF1, TIAL1, TXNL1, PRPF6, NTMT1, GCA, NME1, CHD4, EEF1A2, FOXP4, SRSF6, DAZAP1, PRRC2C, XRCC5, AMOT, MEGF8, BRMS1L, WDR18, MBNL1, ATP1A1, HNRNPL, KPNA2, CENPF, GPX4, ALDH18A1, VGLL4, MCM3, NUMA1, SYNE2, ACAT2, PSMA2, NARS1, TRA2B, SIRT1, RAD1, TMEM64, GOLGA2, RPL23A, MARS1, CAPNS1, NAE1, RPL11, UGDH, USP14, SPAST, SLTM, EBNA1BP2, AATF, DNAJC17, RPRD1B, NUP98, DPYSL4, NOMO2, PHGDH, GTF2I, GPI, ATP5MF, RANGAP1, PSMD10, MAZ, DSN1, RPS14, SMNDC1, RAD21, PSME3IP1, ZC3H4, NUCLEOLIN, EYA3, WBP2, ZC3HC1, NABP2, MED4, EPRS1, PRPF38A, RLIG1, PFN2, STMN1, IPO7, HMG20A, NUDC, ZNF787, PRDX5, PHF3, TUBA1B, CDKN1A, KPNA4, TXNDC5, SEC31A, PIR, SMC1A, LRRK1, FAH, SNRPB2, DDAH1, ERVFC1, HNRNPH2, DDX5, SAMD11, DDX46, UCHL1, POLD3, DDX19B, CFAP298, PRRC2B, GTF2H2, LUC7L2, THOP1, ZNF346, USP34, PGD, BID, BIRC5, EIF2AK2, ILF3, SUCLG1, NAA10, APEH, RPS4X, RPL13A, ATF7IP, THOC3, RPL10A, UQCRC2, VRK1, GTSE1, FAM169A, MAT2B, GLUD1, MYEF2, OGT, RPS27, RPN1, HNRNPU, HELLS, PFDN5, RPS12, CXXC1, RACK1, BUD13, SART3, CCT6B, RBM15, SNRPD2, ASF1B, RBM39, SCLY, LRPAP1, EEA1, AK6, FOSB, DFFA, EIF3B, HDGF, CCDC6, PPP1R10, LPP, HNRNPDL, RPL36A, ALDOA, TCEA1, JCAD, ABCA10, PLOD2, ANP32B, TTLL12, SHMT2, PUF60, ZC3H11A, SSRP1, AKR7A2, SEPTIN11, WDR33, DDB1, GAPDH, UCK2, SURF2, H1-6, RPSA, CAPRIN1, PREP, PSMB7, KIF2A, SF3A3, MRE11, COX5B, PAFAH1B1, U2AF2, AHSA1, ZNF629, MAD1L1, TARDBP, TPP1, ARPC4, ANXA7, ZNF207, LYPLAL1, CCAR1, SMCHD1, TXNDC12, TOP1, PCBP1, CDK4, SH3GL1, RHOA, PBK, KIF23, CDH22, COPS2, TRMT1, TADA3, G3BP2, SET, POLR3D, H1-0, SNRPC, ANXA11, DERPC, MED1, COPB2, TIA1, UBE2I, DDX21, HDGFL3, CBX3, FHL2, CMTR1, RPL12, SP1, USF2, RSL1D1, GINS1, RBM3, PCNP, NOP56, DTYMK, UBE2V1, PTPA, TUBB, CUL1, FBRS, RCOR1, SMARCB1, LMNA, SPTBN1, VARS1, AAMP, PSMD12, YY1, FSIP2, EIF2S2, SNRNP70, WTAP, ZNF516, FOXK2, CLIC1, SKP1, IRF2BP2, SERPINB1, KBTBD3, SCAF11, PPIL4, UFD1, SNIP1, MACROH2A1, KIF20B, CSTF2, PQBP1, IGBP1, PRMT5, SMC4, KLHL7, ANXA5, YWHAQ, NIF3L1, ZIC2, ALYREF, EXOSC3, BRIX1, RPL18A, POLR2E, EIF4B, RBM25, PTBP2, CAPZA2, THUMPD1, HYOU1, ASH2L, CKAP4, TXNRD2, ATP5F1B, MAPRE2, PSMD8, GPATCH8, CALM3, NFIB, OGFR, ANXA1, DHFR, SPAG7, QKI, PPWD1, RIF1, NAXE, PSME1, SRSF2, WRNIP1, NUDCD3, AIP, CSDE1, RPRD2, LAMC1, UBE2O, CWC27, MLYCD, AARS1, RPL26, TBCE, EIF3L, C3orf38, CS, RPLP1, PRKAR2A, MORC2, SUMO1, TSSC4, RPL17, SSBP3, PNMA8A, POLR2I, RBM14, DNAJC9, TSPAN10, ARID3B, EIF1AD, UPF1, CPNE1, DARS1, GTF2E2, WDR43, PEAK1, H2AC20, QARS1, EDF1, ARIH1, ENY2, PAF1, SNRPA, RPS21, LANCL1, HPRT1, WARS1, HMBS, GINS4, SMS, CELF2, PTGES3, ATP5F1A, TLE3, LUC7L, CREBBP, XPO5, ELAC2, SEPTIN7, POU2F1, CUX1, SON, NISCH, BSDC1, WDR5, H3-7, GTF2B, PPP1CC, DKC1, DYNLL1, PSIP1, UBP1, SRSF3, ANXA6, RNASEH2A, HDAC1, DDX1, HP1BP3, TPR, COPS8, CCT6A, GMPPA, LARP7, NCBP3, RNF20, HAS1, CDKN2AIP, CPLANE2, ARID1A, DPP9, SUGP2, DDA1, HMGB2, H2AC21, ZWINT, UTP14A, BLVRB, UBE2Z, H2AC25, MCCC1, VCL, DDX42, TTC4, PGAM1, NSD3, AHCY, GANAB, PABPN1, ATP6V1A, HSP90AA1, GLRX3, EIF5, MCM7, CCDC12, SMARCE1, SRI, CRTC1, AK1, CASP7, SRSF1, PTPN11, KMT2A, AKAP8, YARS1, RPL10, LAMTOR1, SF3B2, RRM1, RARS1, KIF11, RPL18, AKR1B1, FSCN1, PRDX3, CYRIB, RPS18, PRDX4, DYNC1LI1, RPL21, ELOB, BUD31, NASP, MPST, OLA1, THOC2, VAPA, UBR5, RPL6, LMNB2, RPS9, PHC1, STUB1, MOB1B, CLINT1, SMC3, GTF2F2, ORC2, ZPR1, TFAM, PCBP3, PPP1CA, CKAP2, RBM6, PGM3, ZNF691, PML, ACO1, HSPA8, RUVBL2, ZYX, HNRNPA0, PPP4R2, DNAJA2, CD2BP2, RBM17, SUPT5H, C1orf174, RPS6KC1, PLRG1, PLAA, MAPK13, GRHPR, PSMA6, BUB3, GTF2F1, WDR1, TAF4, RPL34, RPS3A, IMPDH2, BANF1, UBE2D3, RPL3, CDC73, CMSS1, VDAC2, IMPDH1, CSTB, H2AZ2, TUBB4B, PRPF19, STIP1, MYO15A, UIMC1, ARL3, CBFB, MECP2, SLC25A5, H2BC21, DYNC1I2, CTTN, MCM6, RSF1, SGTA, RBMX2, RFC1, GCLM, PPID, NUDT4, HCFC1, MKRN2, COPB1, IQGAP1, BAZ1B, GPR142, PHF8, GPX1, SULT1A1, FAM50A, PSPC1, PRDX1, ATXN3, DDT, TRMT6, IDH1, PPP2R1A, SFSWAP, SAFB, NUP43, SQSTM1, RBBP9, PARP1, NUP153, EHMT1, TOPBP1, STARD7, PSMB1, ANKRD17, RPL14, PHIP, CTPS1, GSR, TBL3, EAPP, PRKCSH, ZMYND8, ACP1, SRP14, RING1, RFC4, SRSF7, ADD1, EIF5A, PA2G4, LOC102724023, TCP1, UBA6, RPS26, GNL3, ACIN1, HSPA4, CUL2, RRS1, HINT1, UQCRH, MAPKAPK3, SLC16A11, GLOD4, FASN, RPL30, PPM1A, TRAFD1, BCLAF1, DHX15, PSMD7, NPLOC4, METAP1, BOP1, UBE2M, PRPS2, USP15, RBM28, NELFA, GRN, TCF3, SYMPK, NTPCR, RPS16, MDH1, GMPS, RBM27, OAT, POLA1, IGF2BP1, MBD3, PCBD1, PRPF4, PALLD, DBR1, DBN1, YTHDF2, CPSF6, NYNRIN, IFT27, UCK1, RUFY1, CYB5A, LARP4B, CHAF1B, HSPA4L, VDAC3, ANP32A, NONO, HARS1, RPL23, GMNN, HMGB1, PPA2, DUT, EIF3G, SRA1, DLAT, NDUFA8, CWF19L1, PLPBP, NIPBL, PSMD4, ASF1A, PSMA7, GOLGA3, DCK, TUBB6, CAPZB, PPIL3, CPNE3, DNTTIP2, RBFOX2, BPNT1, MAPK1, POLR2C, PRDX6, ARF3, ZNF768, NCOA6, TIPIN, TIMM13, PKM, VIM, PAPSS1, MSH6, HMGB3, HADH, NSUN2, HGS, RCC1, CMPK1, COPS5, PUS7, ACOT7, FOXP1, WDR26, PSMD3, PGM1, SLC4A1AP, AUTS2, PSMC4, IPO4, RPS13, ABCE1, AKAP12, ILF2, CNPY2, RPL39, TP53BP1, ERH, PHC3, CSE1L, RPL5, PPA1, TSNAX, PYGL, PDCD6IP, MRGBP, SPOCD1, TTC1, ZNF837, FBXO22, NKRF, TARS1, DTD1, NHLRC2, CWC15, IARS2, ZNF384, C9orf40, CAD, PRPF40A, FAM76A, GLO1, TEAD1, LSM3, WDR12, WIZ, NIT1, ZNF503, RBM12B, CRK, SIN3A, PPIH, RRBP1, AAGAB, ARCN1, ADPRS, TUFM, RPS8, ARID1B, LSM8, PSMC3, TRA2A, LRPPRC, RPS25, CAT, AASDHPPT, PSAT1, EIF4H, PPP1CB, SKIC8, USP11, SMARCA5, UBE3A, ARID2, KARS1, MICAL1, PDLIM1, RANBP9, EIF4E, SRP9, RPL4, SATB2, FHL1, STAG2, SIRAL1, SRM, PRMT1, PSMF1, LIG1, CALR, YBX1, SDF2L1, RAD23B, CIAO1, GOT2, RAD23A, FGF18, TNPO1, ZNF148, SPDL1, ACLY, NAA15, GMEB2, CNN2, ZNF276, MORF4L2, LEO1, RPL28, SEC13, PPIE, GFM1, CRYZL1, RPS17, LMNB1, RPL35A, ACACA, BRD4, HDAC2, CTSC, COPS4, TLE5, ZIC5, UBE2S, CHMP4B, LIN28B, G3BP1, SNRNP40, CCT3, GSTO1, NVL, PEA15, MTHFD1, KIFC1, ZNF638, ADRM1, YAP1, SAE1, IPO9, LMAN1, DIDO1, TNPO3, TXNDC17, TCP11, ZFAND6, CXorf38, H1-3, HNRNPA3, CSTF1, SND1, ILKAP, POLR2G, SF3B5, PGK1, PCCA, ADSS2, GSTP1, CCDC50, CELF1, FKBP10, SNRNP200, PRDX2, TPT1, NFATC2IP, VBP1, KHSRP, CCDC86, HNRNPF, LDHA, PGM2, RPL29, PPP1R8, NELFCD, DHX38, NXF1, FIP1L1, MATR3, EEF1G, RPS2, GRM1, LSM4, ADO, TMPO, CCDC125, CKB, BLM, LACTB2, RBM26, RPS11, JMJD6, HSPA1B, THYN1, RPL8, PNP, YWHAZ, RAB10, GLUL, PDE12, DNMT1, HADHB, FANCD2, RFC3, CDKN2A, SHROOM1, TCERG1, UBXN1, PPME1, CTSB, ANKRD54, CAP1, ALDH9A1, TRMT2A, ZGPAT, LARP1, TLK2, JPT2, AK2, CDK5, CENPV, PAFAH1B2, SUMO2, ACTL6A, TAF15, FKBP1A, BRD2, SARS1, UAP1, SNRPB, RNF114, ACBD3, BZW1, ZC3HAV1, NCBP2, H2BC18, CTR9, RPL36, TOP2B, GET3, CRYZ, KHDRBS1, LTA4H, SEPTIN9, KIF4A, PDCD5, CNBP, PRPS1, TSN, SNRPA1, NCKAP5, PPM1B, GPS1, CUL4B, PABPC4, EXOSC8, TBCB, UCHL3, RCN2, LUC7L3, C4A, UBLCP1, PPP1R7, PLIN3, SDE2, CPOX, BAG4, PSMB5, ARF4, HPF1, NPM3, RALY, HHLA1, FUS, NIP7, PDLIM5, AURKB, IRF2BPL, U2AF1, CSRP2, SPART, PRPF3, ETFA, RBBP7, SFPQ, PRCC, ELAVL1, PARK7, PPL, ARID4B, ZCCHC8, HSPA9, LDHB, NCBP1, ARIH2, THRAP3, PRR12, NKAP, CHMP1A, TSLIG3B, NEDD8, CDC27, FTH1, ALDOC, TLK1, RTCB, PBX2, CHD8, ABHD14B, HNRNPR, MACROH2A2, TOX4, TES, RUVBL1, CYB5R3, CHORDC1, ANXA2, TRIM24, MSH2, EXOSC5, SNRPG, DCUN1D5, EIF2S3, RPL38, U2SURP, PDHA1, PPP5C, CLTA, ZC3H18, COPS6, XPO7, POLR2K, DYNC1LI2, EIF3I, EZR, TPM2, CCT4, TRMT1L, BAG5, C11orf98, NOAZFP, GALK1, GRB2, FBL, RAVER1, AKAP8L, GCFC2, SMU1, PDHB, NELFE, PFDN1, CHAMP1, PHPT1, RRP9, UBAP2L, TMED10, TASOR, IRGQ, PSMD6, PHF23, DYNC1H1, PSMB2, PIN1, PAK2, FOXC1, DIS3, SRSF9, STAMBP, TUBA1C, RAB5C, KDM8, ARPC2, TIMCC, COPS7A, FH, SBDS, CTBP1, SRCAP, ITPA, TBCA, FKBP4, SLK, ZNF143, CSK, VPS4B, ALB, RPL19, RBMXL1, UBE2T, SNPH, SUGT1, EIF3A, SRRM2, NUDT21, MDC1, PRPF8, EIF1, TTC33, FAF1, CCAR2, TFG, PAICS, NT5DC1, DHX30, PSMC2, SRSF10, HADHA, LANCL2, ARPC1A, PSMD11, SAP30BP, TALDO1, PACSIN2, BLVRA, ADSL, SRRM1, DHX9, VCP, RPS5, RPL13, RBM10, RAD51AP1, IARS1, YWHAB, XRCC6, ZFP91, RBM12, ACTB, HSPBP1, TPMT, COPA, CR1L, CAND1, HEATR3, RPL31, HNRNPLL, RBX1, MIF, SFXN1, CARM1, KTN1, AIFM1, GNB4, EIF3D, TCOF1, RBM8A, LCMT1, FOXK1, VPS29, ANXA3, SMC2, CIRBP, NSMCE1, UCHL5, TSLIG2, COASY, ANP32E, SAMHD1, RAN, CPSF3, EXOSC6, APIP, OGA, BCL9, RPL36AL, MCTS1, SMC6, SDHA, NUCKS1, ADH5, RBBP6, TPM3, DDX3X, RRP1B, ST13, UNC119B, RAP1B, RTRAF, HTATSF1, LGALS1, RSKR, TP53, RPA2, NCAPG, USP5, FLNB, KRI1, CBX2, HNRNPM, CDC37, HOXA5, CCDC97, PNPO, WDR82, DLD, SDCBP, TRIM33, ARID3A, PSMA4, UBE2D1, SLC25A3, SEC23A, SEPTIN8, SDHB, RPL32, DBNL, CBX5, HNRNPH1, CSNK2B, SMAD4, USP28, ANLN, RNH1, PPIB, PRPF38B, UBL5, CTDP1, ADISSP, MCM5, ALKBH5, PFAS, API5, ZFP64, INTS13, NPEPPS, EZH2, ASNS, NCAPH2, RAD50, GTF2A1, RNPEP, CHERP, NLE1, HNRNPUL2, PDIA3, SEPTIN2, PCF11, PRPF39, ISY1, SERPINB6, BROX, TWF2, RIOX2, GATAD2B, COX5A, MTPN, ESD, TMEM263, SHROOM2, PSMD2, CD99, TRMT5, PC, PSMC1, RAE1, MKI67, RPL7, RPL22, FTSJ3, DNAJB1, BACC1, PGRMC1, FLNC, CCT5, PABPC1, ENAH, SAP130, YLPM1, SP3, NKX1-2, DPYSL2, BOLA1, TRIP6, SSU72, SNU13, MPI, IRF2BP1, TAB1, PXN, XRN2, CECR2, RBM4B, RPS7, NXN, TRIM28, TAGLN2, HSPA5, ACTA1, FUBP3, NAP1L4, PSMD9, COPS7B, ERP44, RNF40, TRIR, EEF1A1, PTMA, TPX2, FKBP5, HIBADH, NCAPH, PGLS, EXOSC7, SF3A1, PRRC2A, ACTN1, EDC3, RBM7, RBM4, ZNF687, HUWE1, GRWD1, GARS1, PSMB3, ZNF428, SREK1, FLNA, RPS20, HSD17B10, UBA2, CAPZA1, SLC25A6, CHTOP, GPATCH11, UROD, LRRFIP1, C2orf42, DHX36, TRMT61A, GSPT1, EEF2, DUSP3, GDI2, SNRPF, SAP18, BMI1, PDIA6, MYDGF, PTBP1, PSME3, NT5C3B, HSPA2, SUPT4H1, APTX, RAC2, ATXN2L, CCNA2, DENR, FEN1, NQO2, POLR3F, HSPD1, PSMA3, QNG1, PPP4C, DAXX, KPNB1, PPIA, BOD1L1, TPI1, PDLIM3, CACYBP, CREB1, TLE1, PNISR, CPSF7, MAX, WBP11, UBE2C, TFAP2B, HNRNPH3, RANBP1, CPSF2, RPA3, RCC2, SCML2, NUP50, CARHSP1, SERBP1, EIF4A3, CTBP2, GNPDA1, ZC3H14, LRRC59, TXN, DDX17, EIF3CL, FUBP1, PEPD, RPS29, CBR1, NUFIP2, ATP5PB, ATXN2, KMT2D, BBS1, CDK2, SRSF4, TRAP1, PRIM1, RPS6, QRICH1, DACH1, DROSHA, ENO1, BCCIP, IST1, PSMA1, CHCHD3, MANF, MAP2K1, EMD, CRELD2, PES1, NBN, PHB1, KPNA3, DEK, RANBP2, METTL3, FN3KRP, IDH3A, YWHAH, MEPCE, DCTN1, MIER1, ELL, SUPT16H, USO1, NUP93, UBFD1, TOR1AIP2, ADAR, RPL27A, NOLC1, USP19, JUN, YWHAE, PSMC6, EFTUD2, TMED9, REXO2, PSMD13, SCAF8, SPTAN1, ALDH1A2, CORO1C, CPSF4, SSB, MAT2A, PLS3, PSPH, SSR4, NAMPT, CERKL, CASP3, HDDC3, SCAF4, CRYGD, GMFB, RCN1, PMPCB, UBTF, RPS3, RPS24, PLCB3, CDK2AP2, DCPH1, RPS27A, SNAP29, CASP6, SAT2, ACTN4, SNAP23, CDC34, HNRNPC, IK, APEX1, OXSR1, BSG, RBBP4, DCAF7, RPL15, SF3B3, AP2B1, UQCRC1, THOC7, NUCB2, RNPS1, TXNRD1, CFL1, LYPLA2, CC2D1A, SUPT6H, TOMM70, XPO1, HNRNPK, RTF2, ALDH2, MED8, CDK1, HOXB9, LYAR, HSP90AB1, SRRT, UBQLN4, KATNAL2, PSMB4, ZNF326, GTF2E1, ZC3H15, MARCKSL1, EXOSC4, RPS28, GINS2, IDI1, ECH1, CCNK, PRMT6, FLYWCH2, EPB41L2, PFDN2, DNAJC8, KDM3B, EXOSC9, RANBP3, UPF3B, SAMD1, SUZ12, DSTN, TSR2, DIABLO, IPO5, CCT8, EIF3H, SYNCRIP, ARHGDIA, POLD2, NRF1, ERI3, RPS10, CBX1, MTA2, CSTF3, KIF5B, COX4I1, PFN1, YTHDF3, OTUD5, RBM33, EIF3E, TAF3, ZNF280C, XIAP, MPHOSPH10, SMARCC1, MEMO1, RGS10, POLDIP3, ZNF703, MICALL1, GMEB1, NAA50, MEIS2, HAT1, ATIC, POGZ, BAG6, GABPA, CREBZF, ISYNA1, HNRNPAB, NUTF2, ALDH7A1, AGFG1, CDC5L, RPL35, DNAJB6, MAP4, CLTC, RDX, PPM1F, HSPB1, GATAD2A, PEBP1, SART1, HSP90B1, PPAT, TSR1, H1-10, APOB, TIGAR, CNN3, NCOR1, SWAP70, SNRPD3, STRAP, TXLNA, ERO1A, CEP290, ADK, SF3B1, PHF6, DDX39A, SF1, SERPINH1, CSNK2A1, MCM2, PSMB6, LBR, MYL6, TOMM34, AHNAK, DNAJA1, SUB1, COPG1, ARPIN, PPM1G, XRCC4, SUMO3, TERF2IP, MIS18A, RPS19, PITHD1, TOP2A, VDAC1, RFC2, SHTN1, MTAP, SCRN1, TKT, MARCKS, ZHX2, TSHZ3, DDX23, NSF, RPS15A, RRP1, PCBP2, RPLP0, PPP2CA, PHF10, PHF5A, LIMA1, SPEN, RPA1, PHRF1, SAFB2, USP7, SARNP, CHEK1, S100A11, NPM1, UBE4B, CTCF, HNRNPA2B1, RNGTT, MTA1, UBE2N, CDK11A, TBR1, MAGOH, PNN, CANX, TCF7, YWHAG, EIF2S1, DDX50, NAP1L1, NKTR, OGFOD1, RBMX, SRSF11, ARGLU1, UBXN7, AP1G1, RAD18, FKBP3, SUGP1, MED15, PCNA, MYBBP1A, CA2, ACADM, CHAF1A, SAMM50, GLYR1, SF3B4, SF3B6, HNRNPUL1, PCID2, BAG3, GPHN, ZC3HAV1L, DPY30, HNRNPA1, RSRC2, ACO2, ACTR8, PRKDC, SNX3, HDGFL2, BCL10, CTNNBL1, PSMD1, EWSR1, NME2, KIF2C, IMMT, CMAS, GSTM3, MAPRE1, PDIA4, HMCN1, PAFAH1B3, PGAM5, DDX39B, PIN4, MDP1, YTHDC1, QSER1, SETD1A, FADD, CCDC117, RO60, RAB11A, UBQLN2, RFX1, GATA6, ECT2, RTF1, EIF6, CALU, C1orf35, GRPEL1, EIF4A1, WDHD1, MYH9, PHC2, RPL7A, PSMD14, MIS12, HSPH1, EEF1D, UBA1, GTPBP4, PSMA5, MSN, NOSIP, INCENP, DRAP1, NUDT5, ASXL1, NUP58, TMX1, P4HB, DCPS, MCMBP, HDDC2, IDH3B, CCT2, VTA1, FAM3A, TTK, RPL27, CTNND1, BAG2, LASP1, CIAPIN1, CCT7, LIMS1, TBL1XR1, MDH2, DCTPP1, RAD9A, MTREX, ZNF24, SNW1, AHCYL1, ATF3, ARL1, EEF1B2, PPHLN1, ZMYM3, OTUB1, TOR1AIP1, UBE2L3, RECQL, PSMC5, ACAT1, BRD10, TLN1, DNAJC7, LARS1, HNRNPD, PCYT1A, SF3A2, EIF4G1, CYCS, BRD3, PPP6R3
Column: 41467_2022_32689_MOESM5_ESM.xlsx-Nucleus-T_Gene_Symbol
Caption: label-free quantification was employed to quantify the identified proteomes in each organelle (Supplementary Data **2**)  Supplementary Data 2

Genes (418): RPL12, HMGB2, PYCR1, ACACA, PAM16, HSPA9, RPL6, COPS4, MTPN, PC, RPS25, LMNB1, NME1, NPM1, UCHL1, EIF5, KRT9, PFN1, FLNB, RPS17, TPR, YWHAQ, ECHS1, RPL27A, PSMA6, RPL36AL, YWHAG, RPL21, ACBD3, DEK, TXNDC12, GLO1, CCT6A, COA7, RPS13, CLTC, MRPL11, PRPS1, PPA2, RPS3, KHSRP, GART, RPS2, CPOX, DYNC1I2, CYB5R3, RBM4B, SFPQ, EEF1A1, RAN, PDIA4, KRT6B, PAICS, SF3B4, RBM8A, RBM12, VCP, HPRT1, ERP44, HNRNPL, HTATSF1, CHERP, EEF1B2, SF3A2, CPSF6, MTHFD1, NONO, PSMA1, CAPNS1, PSMD9, EIF4A1, FKBP10, ATG3, RPS29, SRRM2, NUP153, TACO1, ATP5F1B, HNRNPA1, CSE1L, KRT14, CYCS, IGF2BP1, CCT3, THRAP3, CCT8, ALDH18A1, TLE3, SF1, KRT5, ALDOA, SERPINH1, PRDX1, RPL8, RPL36, UBE2T, PRDX2, PPM1G, SUMO4, ARF3, SLC16A11, RHOC, SAFB, MYL6, RPL18, GSTP1, BANF1, RANGAP1, CTTN, RPL24, CNBP, LMNB2, AMOT, LDHA, CKB, PKM, RPS15A, SMARCC1, MRPS16, ACTB, AIP, NUCKS1, EEF1D, GSPT1, ALYREF, PCNA, HNRNPA2B1, AK2, RPS5, PDIA6, RPS27L, PDCD6IP, AARS1, CCT7, SUCLG1, SEPTIN7, GORASP2, ATXN2L, PCBP1, EZR, LGMN, PPIA, SCD, TARS1, CPVL, TPI1, SERBP1, HNRNPF, RBM26, SDF4, FUBP3, PPA1, DNAJC7, NUP50, SDF2L1, SEC16A, RPL10A, EIF5A, PDHB, PTGES3, NCAPH, CNN3, RPL17, CSTF2, MATR3, RPS19, PHGDH, CCT2, DLD, IRF2BP2, YWHAB, HDGFL2, SRSF3, RPL39, RPL34, TMPO, PGRMC1, ELAVL1, NUDC, CSRP2, FLNA, GRPEL1, RPS11, AHCY, HNRNPM, NUCLEOLIN, LDHB, FUBP1, GOLGA3, ACTN1, HSPA8, TUFM, RPSA, DDX39A, H2BC18, RPL7, FSCN1, CALR, RPL13, ALDH2, GSTO1, NUP62, STRAP, SYNCRIP, SF3B2, TIMCC, CTPS1, SNRNP70, CAP1, TXLNA, NME2, CAD, DCTN2, RPL31, TXNDC17, RCC2, RPS9, UBA1, SNX2, DIABLO, STUB1, DBN1, LOC102724023, HDLBP, G3BP1, YWHAE, UQCRC1, YBX1, HSPA1B, ANP32A, CFL1, NUCB2, DNAJA1, ACTBL2, FKBP3, PFAS, RPS12, NUTF2, PRDX4, KIF5A, MCM6, GIGYF2, H1-3, PGK1, PLIN2, HNRNPAB, STIP1, UBAP2L, HSP90AA1, RPS27A, ENO1, VIM, HNRNPA3, HNRNPK, RPL28, GMPS, PCMT1, SUB1, RPL4, PDLIM1, FAM50A, ALB, HNRNPA0, CYP51A1, GLOD4, RPS10, NUP98, RPS6, DHX9, LRPAP1, BCLAF1, RPL35, PRKCSH, FHL1, ACLY, CNPY2, ACTN4, AHSA1, HSP90B1, ILF3, C1QBP, MDH2, PAFAH1B2, RPS24, SRSF7, HNRNPU, RNH1, SRI, RPLP0, FASN, RPS18, NASP, HMGB3, KPNB1, NAP1L4, RANBP1, SRSF11, H2AC20, RPS23, PABPC1, PLIN3, LAMTOR1, WDR77, TCP1, COX5A, DDX1, PGAM1, BLVRB, DBNL, RCN1, RACK1, TUBA1B, CA2, TXN, SRSF6, HSP90AB1, KRT10, TPM3, KPNA2, EWSR1, DYNC1H1, HMGB1, PLS3, RPL7A, PA2G4, RCN2, MAD1L1, AIMP1, FUS, PSMB7, U2AF1, PSMD1, ST13, SRRT, GANAB, HINT1, SRSF2, RPL27, SPTAN1, MCCC1, SF3A3, CALU, LMNA, RPL26, EPRS1, SF3B3, ABHD14B, HNRNPD, ZNF703, EMC8, TUBB, AHSG, UQCRH, PSMA4, TXNDC5, BRD4, PEBP1, CSDE1, RCC1, EEF2, HNRNPH3, SPTBN1, KRT1, PARK7, EEF1G, VARS1, ABCE1, VDAC2, SND1, COX8A, DARS1, TKT, GAPDH, SSB, IMMT, RPL13A, PRDX3, RTRAF, DUT, LUC7L2, CAPRIN1, PCCA, CCT4, HNRNPH1, TRIM28, ANP32B, MYPN, ACO2, PDIA3, ACAT1, P4HB, DDX17, CORO1C, XRCC6, HSPD1, PCBP2, FKBP4, HAS1, CTSC, RBBP7, CKAP4, RPS8, GLRX3, SEPTIN2, TCF7L1, NUCB1, H2BC21, CHCHD3, SGTA, RPL32, TXLNG, IMPDH2, RPL19, RPL15, HYOU1, MRTO4, RBM39, HNRNPCL1
Column: 41467_2022_32689_MOESM5_ESM.xlsx-LMNA-T_Gene_Symbol
Caption: label-free quantification was employed to quantify the identified proteomes in each organelle (Supplementary Data **2**)  Supplementary Data 2

Paper: PMC9392063 (part 3 of 7)
